Gene lists read by software from the paper's tables and supplementary files (Rummagene). Names were converted to human gene symbols, whatever the organism studied; row order is not kept.

Genes (254): EGLN1, DECR1, ADRB1, PYGM, PLAU, CYP1A2, CASP7, MTTP, NOS3, KDR, CTSD, MAOA, PRKCA, ACOX1, NOX1, CHRM5, PSMD3, RASA1, MTOR, GSTM1, CHRM1, GSR, F2R, HSPA5, HSPB1, MGAM, MAPK8, PRKCB, CHUK, GSTM2, NR1I3, AKT1, SPP1, CHEK1, AKR1C1, CCNB1, RB1, CXCL11, NUF2, IL10RB, PPARD, ACADM, G6PD, CALM1, CYP2B6, CAT, CDK1, PTGS2, CDK7, CYP1A1, FASLG, ALOX5, TYR, PPARG, PARP1, INSRR, IL6, AHSA1, AKR1C3, ACP3, EIF6, MPO, CAV1, HMOX1, BAX, IKBKB, E2F2, CASP9, CHRM2, NPEPPS, ABCG2, HADHB, SOAT1, GABRA1, DCAF5, MMP3, PRSS1, DRD1, RAF1, TOP1, TDRD7, CES1, MCL1, CCNA2, COL1A1, ADRA1A, MDM2, AUH, STAT1, ADRA1D, IL1B, LTA4H, APOD, NOX5, RELA, CHRNA2, NOS2, C1QB, HSP90AA1, CHRM4, LDLR, BAD, TNFSF15, PPP3CA, IRF1, NR1I2, AR, AHR, THBD, FASN, APOB, BCL2L1, CYCS, ERBB2, UGT1A1, OPRM1, SCN5A, HSF1, ADCY2, SERPINE1, E2F1, BACE1, CHEK2, HTR3A, CACNA2D1, CDKN1A, BIRC5, CYP19A1, SLC6A3, ACHE, BBC3, TOP2A, PCNA, PTGES, RXRA, FOSL1, MAOB, PKIA, IFNGR1, DPP4, NR3C1, CYP2C9, EGF, NCF1, LBP, PLA2G4A, NOX3, CXCL2, ELK1, POR, ERBB3, ADRB2, ACLY, KCNH2, CDK4, SREBF1, ABCC2, PON1, MAPK1, ESR1, CASP8, ACACA, CA2, DUOX2, CCL2, NCOA1, RUNX2, MAPK14, CHRM3, FOS, ICAM1, PPARA, GOT1, AKR1B1, ABAT, MYC, SOD1, ODC1, NR3C2, PGR, CLDN4, NCOA2, CASP3, HAS2, CTRB1, XIAP, EGFR, MMP9, GSK3B, EHHADH, HK2, PLB1, ADH1C, IGFBP3, RUNX1T1, SOAT2, F3, PTGS1, IL2, TEP1, PLAT, MAPK10, F7, CXCL10, RASSF1, CD14, FSD1, GRIA2, CD40LG, PCOLCE, ADRA1B, SELE, OPRD1, PRKCD, SLC6A4, HIF1A, CYP3A4, APP, PTGER3, COL3A1, CDK2, SLC2A4, NFKBIA, MMP1, JUN, SLC6A2, BCL2, GJA1, ADRA2A, CYP1B1, DIO1, MMP2, VEGFA, ABCC1, NFE2L2, SULT1E1, HMGCR, CCND1, MAP2, SLPI, RXRB, NQO1, IL1A, VCAM1, FOSL2, CRP, TP63, ECE1, MAPK3, GSTP1, ESR2, IGF2, OLR1, IL4
Column: DataSheet1.xlsx-Table_S4-Unnamed_3

Genes (985): HSPA1L, IVNS1ABP, ADA, GJB2, FSTL1, PNMA2, COL9A3, AOC3, KRT19, FANCM, LOC102724197, H3C14, CDC25A, CD247, PAX5, CASP7, GGTLC3, ABCC2, ALPL, HLA-DRB5, BPI, PET100, H1-5, FANCG, DDX1, H2AC18, HNRNPH3, SERPINF1, IFNA2, AHCTF1, RBBP8, LRP2, XRCC6, MBP, POMC, KIF21B, NLRP1, UACA, GFAP, PLAUR, FOS, HLA-C, PRDX4, IL27, JAG1, SERPINA1, IKZF1, MBL2, LCOR, RIGI, ATF1, GZMB, KDM4C, ANKRD55, FCER2, ICOSLG, TREM1, MYCN, PLA2G7, IL22, BLM, KCNMA1, COL11A2, SEPSECS, CSF3, PTPRC, MTUS2, RNPC3, C21orf91, NUP210, LACC1, IL33, TAF1, GTF2IRD1, BRCA1, NGF, ADA2, CXCL12, UBTF, PDIA3, UBR4, IFI16, PTPN2, FOXP1, NR1H2, DEK, ARFGAP2, E2F1, IL4, TCN2, HTRA1, ANKRD20A1, CEBPA, RIPK2, CHUK, LOC102723407, TLR1, CRYBB1, CARD11, KLRD1, CD36, MYOD1, CCN2, ESX1, SOX9, GJA1, LAT, CD68, SRP72, MRGPRX2, RETN, S1PR3, VKORC1, RBP3, ATP12A, ANXA3, FOXO1, FGF2, SPI1, MPO, FCGR2A, CEBPB, NFKB1, RAB3IL1, TRIM21, GPT, CCR3, CFLAR, MMP3, KDM5A, CFTR, IL12B, ITGAL, ITGA4, CASP3, CCNT1, RBL1, WRN, NR2E3, RHO, AKT1, THBD, CD59, FADD, SERPINC1, IL6R, RELB, ITGAM, CD69, FSCN1, VTN, KLRC4, VCAM1, RAD54L, SUMO4, DHDDS, IKBKG, PTPMT1, BTNL2, LRRK2, PECAM1, MUC5AC, EYS, RORC, CD27, EIF2AK3, CDKN2A, DCT, PPARG, SRSF6, IL23A, CCR4, RAB23, GSDMD, COCH, HSPD1, CASP2, RASGRP1, UBE2R2, CCDC122, MMAB, SELL, CD79A, BMP6, HLA-DQB2, CFHR2, SELENBP1, CXCR6, MYD88, ANGPT2, CLPS, PRKCB, COL1A2, RBBP4, SLC12A1, CDIPT, PRODH, ETS1, BMP4, AFF2, TPMT, GATA3, CYP8B1, MLANA, RUNX2, GPBAR1, BTK, TIMM8A, CFHR1, LIN54, IFNG, PRKCD, CYP7A1, IL17F, HEXB, CNTN2, EBI3, H2AX, MIF, COL9A1, IL3, C4B, JRKL, IL2, DYNLT1, CD160, CCNE1, MCM7, SLC11A1, CTSG, TYRP1, CD1D, TRAF6, PTH, ARHGEF18, CLDN11, HOXA1, LMOD1, MBTPS1, IFNA1, GUSB, CD163, IL23R, CCNE2, FCGR3B, TNFSF15, COL8A1, OCLN, CD1A, EP300, S100A1, COL2A1, ESD, SPARC, TNFRSF18, GC, KIR2DS2, TLR6, ARID4A, GNLY, CTTN, ANTXR2, SERPINB9, LAT2, HLA-DRA, ICOS, HMGB2, CXCL1, CCL25, FANCC, PSMB9, RECQL4, ALPI, ATM, PRKN, EPCAM, TLR4, NOD2, TRIM5, UBASH3B, NUP85, VEGFA, CREBBP, CARD10, PLOD3, CDKN1A, UBE2D3, IGLON5, IL17A, KDM5B, GPX1, PROCR, HAMP, ANKH, TAPBP, CFB, XIAP, THBS1, PARP1, CD1C, NUP160, EDA, CNR1, MX1, SERF2, MDH2, IMPG1, GLUL, SHARPIN, CCR5, PDC, TYMS, ANO6, CASP8, AQP1, SSB, RB1, NR1H4, TNFRSF4, MAGT1, SLC30A5, PDE6G, ZAP70, ASPRV1, IL21, VDR, JAK1, ICAM1, TNFSF13B, SERPINB5, MLKL, ITLN1, COL5A2, TNFRSF25, DPEP1, ADAD1, CLEC16A, PRPF8, MST1, AICDA, CD4, CRH, AHR, CD14, VIM, CRP, HDAC9, MALT1, WDR11, CISH, CFI, XDH, BCL2L11, E2F5, TGIF1, KIR2DS5, AIF1, FLT1, PML, BCL6, NLRP12, TLR2, MMP9, YBX3, MTOR, IMPG2, BGN, BIRC2, CCNG1, FURIN, MATN3, RECQL5, MDM4, TNF, PCCA, UNC93B1, POLR3A, MAPK8, PCMTD1, CXCL10, CEP290, DHFR, MAPK1, IRF1, SIRT1, NPHP4, IDO1, F3, IL1B, PACRG, PSG1, CAPN5, CNGA3, SERPING1, SMARCB1, HMGCR, ERAP1, UNG, IFNAR1, SCTR, PRTN3, HSP90AA1, CDK6, CRYAA, MICB, CCL3, GBA1, PSORS1C1, PTPRJ, SERPINA3, P2RX7, ADORA3, RBCK1, CCR6, TREX1, TEC, KIR3DS1, CNR2, GET1, IRF8, SOCS2, TRAF3IP2, CD28, FCAR, CSF2, S100A9, AIRE, TNFSF11, CD86, PGF, ELF1, LIG3, MVK, NLRC4, GHRHR, RAG1, IL18, BRCA2, TAC1, CCR1, IRF5, HSPA1A, SLPI, FAF1, RANBP2, ENO1, PPIG, TNFSF10, EFHD1, RBL2, MME, CAMP, MDM2, TBX21, NRL, TNFSF13, CD209, BCL10, TLR10, TTF2, PRDM10, CCND1, KDR, NLRP7, CDK2, NUP133, IL1R1, CXCL9, GIMAP2, SLC10A2, SLC17A5, PON1, LTA, PYCARD, FOXP3, TRIM39-RPP21, VEGFB, CCND2, NT5C, IL15, TIMP2, CXCR2, ACR, SAA1, TRB, GALK1, HGF, SLC30A7, SPG7, RUNX3, STAT4, TSBP1, CHIT1, SLC9A3, NUP43, NRAS, CX3CL1, VILL, IL12RB2, CXCL5, CRX, WASL, CD200R1, NCAM1, CYP2C19, IRF4, F13A1, CCR2, RLBP1, FUT2, ATF7, CD1B, ARRB1, TRA, RHAG, SCGB1A1, CXCL8, NFKB2, BLTP1, STAT6, CCNA2, ABL1, ICMT, INS, HSPA8, FES, PAM16, LRBA, CDK1, TOP3A, COTL1, ALB, AIM2, MBTPS2, CXCR5, EDAR, PIK3CG, MAOB, CD44, IL18R1, VIP, ACKR2, CCND3, HMGB1, LNPEP, IRGM, PLEKHA7, ERVW-1, PTPN22, SFTPD, ERAP2, E2F3, SAG, RNF31, E2F2, MUS81, SELPLG, STAT3, IL12A, LGALS1, TTR, PCNA, IL38, ARFGAP1, C4A, GIMAP4, AFP, ALPP, IRF7, SOD2, JAK3, KIF14, CXCR1, TLR7, MT-CYB, CSF1, SLC10A1, TACR1, PCSK1, VCAN, UHRF1, CXCL2, U2AF1, PTX3, TRAF2, BRAF, CASP10, ANKRD49, APC, CCL4, EPHX1, FLNA, SOCS3, SUPV3L1, CD19, HLA-DQA1, MTHFR, IL6ST, ASMT, LCN2, IL18RAP, ACTC1, MAS1L, SOCS5, MET, PRPH2, TECPR2, TLR9, HSP90AB1, NAT2, CKB, SMARCA4, DHCR7, USP50, BIRC3, BLZF1, AHI1, PPIA, STAT1, CP, RDH5, HSPG2, DPP6, MEFV, TNFAIP3, DOCK8, KIR2DS4, HELLS, HAPLN1, PTGS2, CD80, CCR7, COL6A1, DCAF8, HLA-B, CYP3A4, TIMP1, GJC2, CXCL11, HECTD4, INHBA, F2, HDAC1, APOE, NR0B2, FST, IL12RB1, PTGER3, POMGNT1, FCGR3A, RPGRIP1L, PSMD2, TFRC, IL13, IL22RA1, ACE, CDKN2C, BCL2, FGF19, SH2D1A, CCL18, CYP2C9, KLRK1, TRIP11, IL2RB, S100A8, DNASE1L3, IL1RAPL2, SUV39H1, SPN, PMEL, TJP1, FEN1, ACAN, FLNB, SELE, SELP, NOS2, MICA, IL6, KRAS, TFDP2, CASP1, EPO, APOH, KIR2DL5A, TNFRSF1A, F5, IL33R, COL1A1, ARPC4, CDKN2B, AKR1B1, DEFB106A, SKP2, PRDX2, UCHL1, SMARCA2, FCN2, NOD1, FAS, IFNL3, GGT1, CYP2D6, ARF1, MAP2K1, HAVCR1, IL7, ABCA4, KRT7, CXCL6, MATN1, CD58, LTF, NPHP1, PTPN3, CCL20, DFFA, NAGLU, KIR2DL1, MAPK3, CXCR4, IL36R, ABCB4, BAX, NLRP6, CD79B, B2M, TBP, RP9, NR1I2, IKBKB, ARFGAP3, LILRA2, CFH, POLD4, CDK4, ATP8B1, CASP5, IRF2, SDC1, CHI3L1, CDK3, KRT3, CX3CR1, CYP11B1, APPL1, BEST1, CYP1A2, ZNF354A, TGFBR3, MYC, HLA-A, CHIA, TERF2, CDKN1B, FGFR1, CCR9, TNFRSF8, UBE2N, TRIM39, KIR3DL1, UBE2D1, P4HB, PIK3C2A, NEU1, SOCS1, STUB1, MLLT1, IGH, KIR2DS1, TIGIT, CR2, ABCB11, MBD1, GLMN, HRAS, VTCN1, FGF1, RMI1, CXCR3, ADAM17, MTCP1, FN1, TNFRSF13C, SCAF11, RMI2, SCG2, CDH5, TRIB2, ARL3, JAK2, LIG1, SMAD2, CAT, RPE65, SCIMP, COL11A1, KIR2DL3, PSIP1, MAPK14, RIPK3, TLR3, HLA-DPB1, IL19, LPIN2, ADM, GAL, SLC51A, IL20, MATK, PRDM2, B3GNT2, ARMS2, DNAL1, FUS, PDCD1, CACNA1F, ATOH7, TLR8, DMBT1, TXK, SYP, CD8A, SDHD, CRB1, LPAR6, CD5, E2F4, TGFB2, KRT12, NARS1, MAOA, IL1RN, TNFRSF10A, TSPAN12, ATN1, TCN1, NLRP3, TKT, TFDP1, CCL5, IVD, RCVRN, NFKBIA, CDC42, ATP4A, LY96, CD40, CCDC88B, P2RY6, TGM1, G6PD, TCF4, ANXA11, RBBP5, TMEM17, HLA-DQA2, NUP107, MMP8, TAP2, VCL, TAP1, TECPR1, NCR3, CYP2B6, CCL11, IL1RAP, PADI4, UNC13D, C3, SYNJ2BP, IL9, CD40LG, FYN, FBN1, SRC, KIR2DS3, RECQL, TGFB1, TNFRSF11B, TNFRSF1B, KIR2DL2, S100A12, INAVA, SPP1, TOP2A, IL10, CRYAB, CHEK1, LEP, MAPK9, DNMT1, MKI67, CAPZB, MADCAM1, RPGRIP1, GPR35, TNFSF18, RPGR, RIPK1, NELFCD, NYX, PRF1, CCL2, ITGB2, FANCA, MFRP, TGFBR2, DHPS, IL2RA, ALPG, ATF2, RAF1, DUSP5, HLA-DRB1, IFNB1, ELANE, CARD14, C5, CD200, DKC1, SP100, COMP, MRAP, CDKN3, CD1E, RAD51, RBBP6, SOD1, ENO2, CD22, IL7R, UBAC2, GJC1, PRRT2, ARID4B, SULT2A1, SIGLEC5, KIF4A, IFNGR2, IL16, PIPOX, HPRT1, S100B, ACTA2, AGTR1, SPINK5, BLOC1S1, EPGN, ZMPSTE24, SLC35B2, MPZ, NOTCH2, CALR, DLAT, FASLG, DPYSL5, TLR5, IL5, PSTPIP1, MT-CO1, CTLA4, PRPF31, TRAF5, C1orf141, FRG2C, CCNB1, PDGFRL, HLA-DQB1, CIITA, CXCL13, CYP27B1, JUN, RBBP7, HSPB1, CRBN, IL37, BGLAP, HSPA4, TP53, NAMPT, EZR, CCDC180, IL1A
Column: DataSheet1.xlsx-Table_S5-Table_S5_1033_uveitis-related_genes_were_identified

Paper: PMC12289509
